Source: Rummagene, which extracts columns of genes from supplementary tables. Genes are given as human symbols even where the study used another organism, and not in the table's order.

Genes (35): RAC1, PYGL, ALDOA, ARPC3, NCKAP1, FGFR1, ACTR3, GAK, SEC13, CUL5, RAB7A, FURIN, LIN52, VPS35, CLTC, PPP1R12A, STMN3, CYFIP1, SMAD4, SEC61G, VPS26A, TGFBR1, BLTP1, CDC42, TGFBR2, ARMCX3, SRGAP1, NCBP2, KIF23, TOMM7, LEPROTL1, PIP5K1A, BIRC6, AP2S1, ATP1A1
Column: mSphere.00380-19-st003.xlsx-Table_S3-Unnamed_1

Genes (196): OLFML2B, CDK12, C20orf203, LTV1, EIF3B, OR5B12, SGK1, SERPINC1, GAK, SRRM2, TRO, FERMT1, CLTC, DNAJB13, CDC73, PPP1R12A, HTT, CHODL, EPPK1, CRACDL, UBL4B, STAB1, DNAJC5B, ELOB, EIF3M, USP35, EIF3E, AKR7A2, SUFU, SUGT1, SNRNP70, RNPC3, CHAF1A, NPAT, ZNF677, EMP3, SYNPO, OPN1SW, FERMT3, OGDH, LBX2, ZNF276, PSKH1, CEBPA, BTBD2, HNRNPM, KANSL3, AP2M1, SMPD3, THUMPD2, CPEB1, CCNA1, GABARAP, MAP4, KIF23, GSC, U2SURP, DNM3, TREML1, ANLN, USP44, ZNF502, FLT4, EIF3G, FAM117A, ASCC1, TEKT3, ACOT11, TEKT4, PIP5K1A, SNRNP35, SCML4, CRTC2, NICOL1, HOXD11, CWC15, ZNF207, AURKA, CHST15, KRTAP10-4, C9orf72, PRPF19, COPS3, FERMT2, OR9A2, RPS12, ZFYVE28, POGK, CA7, PPP2R2C, NFIB, MAP2K5, EPHB4, ZYX, RALGPS1, IL27, ZNF532, TLR10, ACOX3, CLPSL2, CLCN3, MYO10, UBA2, DHRS12, ZNF780B, PLEKHG4, OR2Z1, ASH2L, WDR46, AP2S1, BIRC6, RFX1, OR2M2, CLUH, RACGAP1, EMP2, WNT2B, RBMS3, SLC2A10, EDC3, LEPROT, PPP2R1A, GGT7, TYW3, NCBP2, PAXBP1, ACTR10, LYL1, CLTA, FAM90A7, MLST8, FAM222B, SMARCD2, FBL, HSF1, ERCC1, SRGAP1, UTP18, MAP1S, PSMA7, FAM180A, ELAC1, EIF3I, UGT1A1, ZMYND19, ZNF74, SUN1, NME8, KCNS3, TARDBP, ADGRG7, MRM3, NPFFR2, SRRT, DHX9, ACE2, PHF5A, AP2A1, LEPROTL1, ODF1, OR1Q1, ZSWIM8, IL23A, RBM22, RAD23A, FAM47C, HYAL3, GREM1, CYTH1, SF3A2, SHISA2, RFX6, SNF8, CCAR2, LCP2, DENND1C, RAP1B, RPTOR, UBAP2, SHC2, ELOC, TMOD1, BAIAP2, CFAP74, LIN52, CUL5, PADI4, PDE6A, ASCL1, CHD8, SMC2, FGR, HEATR1, LGALS2, ZNF429, TTK
Column: mSphere.00380-19-st002.xlsx-Table_S2_RSA_HitListUp-Gene_Symbol

Genes (206): SLC38A5, XKR6, CCDC102A, RBM39, CMTM5, EBF4, LRIT1, FAR2, RAP1GAP, BCL9L, MUC13, ZFAND3, KRTAP5-9, KAZALD1, FGFR1, KCNH4, BLTP1, ABCC1, SMTNL2, GTF2H5, SLC25A47, CCDC38, PLPPR3, ATP1A1, GPR88, OTOP3, PGD, ZNF613, SLC35H1, TSPAN4, TMED3, SYK, HLA-DQB2, MFSD6, EIF2A, TPR, SLC29A2, TGFBR1, DNAJB11, LSMEM2, FURIN, SPTBN1, SUB1, ARTN, SCAND1, ARMCX3, WDR12, SDCCAG8, ZNF479, ACOD1, PRR5L, NMNAT2, TMEM17, LCE2A, EPHB6, ZNF132, ADAM9, ADPRHL1, EFL1, SLC2A11, SLC3A2, CYFIP1, CTNNA1, TECR, TMEM102, SBNO1, OR2T1, ISL1, STMN3, DNASE2B, NCKAP1, NEK3, TOMM7, TJP2, LOXHD1, TLX2, RNASEH2A, TMED2, ORAI2, ITPRIPL2, PEX16, TTC39C, IGLL1, SEC61G, MAGEA11, QTRT1, CCDC106, ASTN2, HIGD2B, ARPC2, KRTAP19-5, AURKAIP1, PAK3, SMAD4, ALDOA, ARPC3, KRTAP3-3, HIGD2A, RNF115, ABI3, RHNO1, ANKRD33B, LILRA1, TBC1D10B, BCLAF3, NPDC1, ARHGAP21, RAC1, STAG2, AFG2B, PYGL, B3GNT7, MAPDA, SLC22A23, PDF, GPSM3, SFXN3, CCDC12, PAGE4, DUOX1, C11orf86, XKR3, WHR1, LAMTOR2, SLC22A25, UGT1A7, SERHL2, VPS35, AADAT, DHPS, ZDHHC16, RUNDC3A, SAXO5, TAF9, OR11H6, CTRB2, TGFBR2, B3GNT8, APLNR, OR2L3, CHAC1, GEMIN6, COMMD3, GJD2, SEC13, KCNK13, SZT2, MTCL2, ACVR1B, CDC42, CEP70, MYADML2, RPS5, NBEAL2, NINJ1, TIGIT, IGFBP4, TWNK, PCDHB7, MRPL21, ACTR3, RAB7A, TNFRSF12A, SLC13A5, DCAF17, USP9X, SERTM1, CABP7, CAPG, TPBGL, SECTM1, DNAJC9, ITGA3, PLXNB3, EIF2S1, XIRP2, SYCP3, ULK1, PRODH2, RADIL, ZMIZ1, STOML1, MIP, CARTPT, SAMD8, ASTN1, TMEM237, SNAPIN, ACTR2, WASF3, MRPL40, HYOU1, SLC28A1, VPS26A, LRFN4, ANKRD65, NDOR1, PGS1, FAM168A, SMCP, CCT6A, ATP6V0C, CCNB3, ZNF185, DIP2B, ZSCAN16
Column: mSphere.00380-19-st001.xlsx-Table_S1_RSA_HitListDown-Gene_Symbol

Paper: PMC6595151
